Source: Rummagene, which extracts columns of genes from supplementary tables. Genes are given as human symbols even where the study used another organism, and not in the table's order.

Genes (94): AFF4 AKT3 ALK ANKRD11 ARHGAP35 ARID1A ARID1B ARID2 ARID5B ASXL2 ATM ATR BRCA2 CACNA1D CHD2 CHD4 CREBBP CTNNA1 CTNNB1 CYLD DICER1 DIS3 DNMT1 EP300 EP400 EPHA7 EPHB1 ERBB4 ERCC4 FANCM FAT1 FBXW7 FGFR2 GABRA6 GRIN2A HGF HIF1A IL7R JAK1 JAK2 KMT2A KMT2B KMT2C LRP1B LRP6 MAP4K4 MECOM MEF2C MLH1 MSH2 MSH6 NCOR1 NF1 NOTCH3 NR4A3 NRG1 NSD1 NUP98 PBRM1 PDGFRA PIK3CG PIK3R1 PMS2 POLD1 POLE PPP6C PRDM1 PRKDC PTEN PTPN13 PTPN14 PTPRD RAD50 RAF1 RANBP2 RBM15 ROBO1 ROS1 RPTOR SETBP1 SETD2 SLFN11 SLIT3 SMC3 SMG1 SOS1 STAT5B SUZ12 TET1 TOP1 UBR5 WWP1 XPO1 ZFHX3
Column: FEB2-599-1006-s010.csv--Hugo_Symbol

Genes (114): AKT1 AKT2 ATF6B BCL2 BCL2L1 CCND2 CCND3 CCNE2 CD19 CDK4 CDK6 COL9A1 COL9A3 CREB3 CRTC2 CSF3R DDIT4 EFNA2 EFNA3 EFNA4 EGFR EIF4B EIF4E2 EIF4EBP1 ERBB2 ERBB3 F2R FGF19 FGFR1 FGFR2 FLT3 FLT3LG G6PC1 GNB1 GNB2 GNG13 GNG2 GNG3 GNG5 GRB2 HSP90AA1 HSP90AB1 HSP90B1 IFNA14 IGF1R IGF2 IKBKB IL6R INS IRS1 ITGA11 ITGA2B ITGA3 ITGA4 ITGA5 ITGA6 ITGA7 ITGA9 ITGAV ITGB1 ITGB3 ITGB5 JAK1 KIT KRAS LAMC2 LPAR1 LPAR2 MAP2K2 MAPK1 MCL1 MDM2 MET MLST8 MYB NFKB1 NGF NGFR NR4A1 NRAS NTF3 NTF4 OSM PDGFRA PDPK1 PIK3CA PIK3CB PIK3CD PIK3R1 PIK3R2 PKN2 PKN3 PPP2CA PPP2R1A PPP2R2A PPP2R3C PPP2R5B PTK2 RAC1 RAF1 RELA RHEB RPTOR RXRA SOS1 STK11 TP53 TSC1 TSC2 VEGFB VTN YWHAE YWHAG YWHAZ
Column: FEB2-599-1006-s001.xlsx-Between_Cell_Line_Response-HugoSymbol

Genes (131): AKT2 ANGPT4 ATF2 BCL2 BRCA1 CASP9 CD19 CDC37 CHUK COL1A1 COL1A2 COL2A1 COL4A1 COL4A2 COL4A4 COL4A5 COL4A6 COL6A1 COL6A2 COL6A3 COL6A5 COL6A6 COL9A1 COL9A2 COL9A3 CREB3L1 CRTC2 CSF1R EFNA4 EGF EGFR EPHA2 ERBB3 ERBB4 FGF4 FGFR2 FGFR4 FLT1 FLT4 FN1 FOXO3 G6PC1 GYS1 HSP90AA1 IFNA14 IGF1R IL2RG IL6R INSR IRS1 ITGA10 ITGA11 ITGA2 ITGA2B ITGA4 ITGA8 ITGA9 ITGB5 ITGB7 ITGB8 JAK2 JAK3 KDR KIT KRAS LAMA1 LAMA2 LAMA3 LAMA4 LAMA5 LAMB2 LAMB3 LAMB4 LAMC1 LAMC2 LPAR3 MAGI1 MAGI2 MDM2 MET MTOR MYC NFKB1 NGFR NOS3 NR4A1 NTRK1 OSMR PCK1 PCK2 PDGFC PDGFD PDGFRB PDPK1 PHLPP1 PHLPP2 PIK3CA PIK3CB PIK3CD PIK3R1 PIK3R2 PIK3R3 PIK3R6 PKN1 PKN3 PPP2R3A PPP2R3C PRKCA PRL PRLR PTEN RBL2 RELN RPTOR SGK2 SOS1 STK11 TEK THBS3 THBS4 TLR2 TLR4 TNC TNN TNR TP53 TSC1 TSC2 VEGFB VTN VWF
Column: FEB2-599-1006-s001.xlsx-Between_Cell_Mut_Response-HugoSymbol

Genes (41): AKT1 AKT2 AP2A1 AP2S1 APC AXIN1 CUL3 DVL3 GNB1 GNB2 GNG13 GNG5 H2AC14 H2AX H2BC14 H2BC3 H2BC5 H3C1 ITPR3 PDE6G PPP2R5B PPP2R5C PSMB10 PSME2 RAC1 RBX1 RHOA RNF146 SMURF1 SOX2 SOX9 TCF7L2 TLE3 TNRC6B UBA52 UBB VPS26A VPS29 VPS35 WNT7A YWHAZ
Column: FEB2-599-1006-s004.xlsx-Between_Cell_Line_Response-HugoSymbol

Genes (36): APC AXIN2 BCL9 BCL9L CHD8 CLTC CTBP2 CUL1 DACT1 GNAO1 HECW1 ITPR1 KREMEN2 LRP6 MAP3K7 PLCB2 PLCB3 PRKCA PRKG2 PSMB11 PSMD8 PYGO2 RNF43 ROR2 SOX6 SOX9 TCF4 TCF7L2 TLE1 TNRC6A TNRC6B TNRC6C TRRAP VANGL2 WNT16 WNT5A
Column: FEB2-599-1006-s004.xlsx-Between_Cell_Mut_Response-HugoSymbol

Paper: PMC11995676
